Source: Rummagene, which extracts columns of genes from supplementary tables. Genes are given as human symbols even where the study used another organism, and not in the table's order.

Genes (1120): AACS, AASDHPPT, ABCA7, ABCB10, ABCE1, ABCF2, ABHD10, ABHD11, ABHD13, ACAA2, ACADM, ACADSB, ACADVL, ACTR3B, ACY1, ADAMTSL5, ADAT3, ADCY6, ADM2, AGK, AGL, AGPAT2, AHDC1, AHSA1, AKIRIN2, AKR7A2, AKR7L, ALDH2, ALDH3B1, ALDOC, ALG10, ALKBH8, ALS2CL, AMD1, AMER1, ANAPC1, ANAPC4, ANKRD16, ANO8, AP3M1, AP4S1, API5, APPL1, AQP7, AQR, ARHGAP27, ARHGEF10L, ARHGEF16, ARHGEF2, ARHGEF28, ARL13B, ARSA, ASF1A, ATAD2, ATG16L1, ATOSB, ATP13A2, ATP13A3, ATP6AP1, ATP6V0A1, ATP6V1C1, ATPSCKMT, ATR, AUNIP, B3GNT7, B3GNT8, BAG2, BAK1, BAZ1B, BAZ2A, BBS10, BCAS2, BCCIP, BCL2L1, BCL3, BCL9L, BCLAF1, BCS1L, BICC1, BLCAP, BMAL1, BOD1, BORCS7, BRCC3, BRIX1, BTAF1, C11orf24, C11orf86, C17orf67, C1orf74, C2CD2L, C2CD5, C5orf24, C9orf40, C9orf78, CACYBP, CALM3, CAPG, CARD10, CARNMT1, CASP8, CASP8AP2, CBFB, CBLC, CC2D1A, CCDC112, CCDC120, CCDC138, CCDC22, CCDC24, CCDC86, CCR9, CCT2, CCT5, CCT6A, CD276, CD47, CD59, CDA, CDC123, CDC16, CDC6, CDK18, CDR2L, CDX1, CEBPZOS, CELF2, CEP15, CEP290, CEP78, CFAP97, CHAF1A, CHAMP1, CHKB, CHML, CHORDC1, CHPF, CIB1, CIB2, CKLF, CLASP2, CLCC1, CLCN2, CLDN4, CLIC1, CLIC3, CLOCK, CLTB, CNOT7, CNTLN, COA7, COG2, COMMD8, COQ3, CPSF6, CRAT, CRB3, CRELD1, CRY2, CRYBG2, CSRNP1, CST3, CTNNBL1, CTPS1, CTR9, CTSZ, CUL1, CYB5D1, CYB5R3, CYCS, CYP3A5, CYP4F12, CYSTM1, DARS2, DBR1, DCAF13, DCDC2, DCHS1, DCK, DCLRE1B, DCPS, DCTPP1, DDI2, DDR1, DDX1, DDX10, DDX18, DDX21, DDX27, DDX31, DDX42, DDX46, DDX51, DDX52, DDX55, DEK, DENND11, DENR, DFFA, DGAT1, DGKA, DGKQ, DHFR, DHFR2, DHODH, DHX29, DHX33, DHX37, DHX57, DHX9, DIMT1, DISP2, DKK1, DMTN, DNA2, DNAAF10, DNAI4, DNAJC10, DNAJC21, DNAJC22, DNAJC24, DNAJC5, DNASE1L1, DOK4, DOT1L, DPM1, DPP8, DSC3, DSG3, DTD2, DUT, DVL1, DYNLRB1, E4F1, ECHDC2, EDN1, EEIG1, EFNB1, EFTUD2, EGFL7, EHD2, EID1, EIF1AX, EIF2B1, EIF2B3, EIF2S1, EIF3A, EIF3C, EIF5B, ELK3, ELMO3, ELOVL1, ELP1, ELP2, EMC10, ENOPH1, ENOX2, ENTPD2, EOLA1, EPHA2, EPM2AIP1, EPN1, EPRS1, EPS8L1, EPS8L2, ERAL1, ERG28, ERGIC3, ESF1, ESPN, ETF1, ETFB, ETHE1, EVPL, EXD3, EXOC6, EXOG, EXOSC2, EXOSC8, EYA2, FA2H, FAAH, FABP5, FAM13B, FAM169A, FAM193B, FAM216A, FAM217B, FAM234A, FAM3D, FAM81A, FANCC, FANCD2, FANCE, FAR1, FASTKD2, FASTKD5, FBRS, FBXL4, FBXO30, FCF1, FCGRT, FCHSD1, FDPS, FECH, FGF2, FGFR2, FGFR3, FIBCD1, FIGNL1, FKBP1B, FKBP8, FKTN, FLOT1, FOXP4, FUBP1, FUOM, FUS, FUT9, FZD3, FZD4, FZD6, G0S2, G3BP1, GABPA, GAL3ST1, GALNS, GASK1B, GCFC2, GDI1, GDPD2, GDPD5, GEM, GEMIN5, GEN1, GFM1, GGA1, GGA2, GGT7, GIGYF2, GINS3, GINS4, GIPC1, GJB1, GLB1, GLMN, GLRX, GMNN, GNAI2, GNE, GNL3, GNPAT, GNPNAT1, GNPTG, GON7, GOPC, GPA33, GPAM, GPATCH4, GPR108, GPR153, GPX3, GRK5, GRSF1, GRWD1, GTF2A2, GTPBP2, GUCA2A, GUCD1, GUK1, GYG2, H2BC4, H2BC8, H6PD, HACL1, HAUS6, HAUS7, HCN3, HDAC2, HDHD3, HEATR1, HERC2, HFE, HIVEP3, HK2, HNRNPH1, HNRNPH3, HNRNPK, HNRNPR, HNRNPU, HOOK2, HPCAL1, HPDL, HPF1, HRCT1, HS2ST1, HS6ST2, HSD17B7, HSP90AA1, HSPA12A, HSPA4L, HSPA8, HSPA9, HSPD1, HSPH1, HTATSF1, HYAL2, IARS1, IBA57, ICE1, ICE2, IFFO2, IFI16, IFT81, IGFBP4, IGSF8, IL17RC, IL1A, IMP3, IMPACT, INO80, INPP5A, INTS13, INTS14, INTS8, IP6K2, IPO11, IPO7, IRAK1BP1, ISCA1, ISG20, ITGA5, ITGB1BP1, ITGB4, ITM2C, ITPA, JUNB, JUP, KANSL3, KAT7, KCNK6, KCTD21, KDM5C, KDSR, KIAA1549L, KIF12, KIF3A, KITLG, KLC4, KLF7, KLHL12, KLHL42, KLK10, KLK11, KMT5C, KPNA5, KRR1, KRT13, KRT15, L2HGDH, L3MBTL3, LAMB2, LAP3, LARS1, LDHD, LDLR, LLGL2, LMTK3, LONRF1, LPCAT4, LPIN3, LRCH4, LRP1, LRP10, LRPPRC, LRRC40, LRRC58, LRRC75B, LRRC8A, LTV1, LY6D, LYAR, LYPLA1, LYRM2, LYRM7, M6PR, MACROH2A2, MALL, MAN1A2, MANBAL, MANEA, MAP2K3, MAP6D1, MAP7D3, MAPK3, MAPK8IP3, MAPKBP1, MARS2, MBLAC2, MBNL3, MBOAT7, MCFD2, MCPH1, MDK, MEAK7, MED15, MEF2D, METAP1D, METTL25, METTL2B, METTL8, MFGE8, MFN1, MFNG, MFSD1, MFSD2A, MFSD2B, MGRN1, MIGA2, MINK1, MKNK2, MMP24OS, MMS22L, MOB1B, MPHOSPH6, MRE11, MRFAP1, MRM2, MROH6, MRPL15, MRPL47, MRPS16, MRPS30, MRPS5, MRS2, MSH2, MSH6, MSRB2, MT-ATP8, MT-ND6, MTAP, MTERF1, MTHFR, MTMR6, MTMR9, MVD, MYB, MYO15B, MYO18A, MYRF, NADK, NAE1, NAGLU, NAPRT, NARS1, NASP, NAT10, NCBP1, NDC1, NDUFAF4, NEBL, NECAB3, NECTIN2, NEK1, NEK4, NETO2, NEU1, NFYB, NGLY1, NHERF1, NHERF4, NHP2, NHSL3, NIPSNAP3A, NKIRAS2, NLN, NLRX1, NME1, NOC3L, NOC4L, NOCT, NOL11, NOLC1, NOP14, NOP58, NPIPB4, NR0B2, NR1D1, NR1H2, NR1H3, NR2C2AP, NRSN2, NSD1, NSL1, NSMAF, NSUN2, NUCLEOLIN, NUDCD1, NUDT5, NUP133, NUP160, NUP205, NUP35, NUP62CL, NUP88, NXT2, OAF, OGFOD1, OGFRL1, OMA1, ORC5, OSBPL3, OSBPL7, OTOP3, PABPC4, PAICS, PAK1IP1, PAK4, PAPOLA, PAPOLG, PAQR3, PAWR, PAX8, PAXBP1, PBX4, PBXIP1, PC, PCGF6, PCID2, PCNA, PCNX4, PCSK9, PDCL3, PDHA1, PDHX, PDLIM2, PDS5A, PDSS1, PEAK1, PEDS1, PELI3, PER1, PEX1, PFDN6, PGBD2, PGM2, PHC2, PHF6, PHLDB2, PI4K2B, PIGK, PIGT, PIK3C2B, PINK1, PINX1, PIP4P1, PLA2G15, PLA2G2A, PLA2G6, PLAT, PLAUR, PLCD3, PLCXD1, PLEKHG2, PLEKHG3, PLEKHG6, PLEKHH3, PLEKHM1, PLOD1, PLRG1, PLXNA3, PM20D2, PMM1, PMS1, PMS2, PNO1, PNPO, PNPT1, POFUT1, POLD4, POLE2, POLR1A, POLR1F, POLR2G, POLR3G, PPARD, PPID, PPP1R13L, PPP1R1B, PPP1R8, PPP2R1A, PPP3CC, PPP6R1, PPT1, PPWD1, PRDX5, PRKCD, PRKDC, PRMT3, PRMT6, PRPF4, PRPF40A, PRPS1, PRR13, PRSS8, PSAP, PSAT1, PSD4, PSIP1, PSME3, PSMG1, PSORS1C1, PTBP2, PTMA, PTOV1, PTPN11, PTPN13, PTPN4, PTPRF, PUM3, PUS1, PUS7, PUS7L, PWP1, PXN, PYCR3, QPRT, QSER1, QSOX1, QSOX2, QTRT2, R3HDM1, RAB43, RAB5C, RABAC1, RABGGTB, RAC2, RAD51, RAI14, RALGDS, RANBP1, RANBP2, RAP1GAP, RAPGEF3, RASSF7, RBBP4, RBBP8, RBCK1, RBFA, RBM12, RBM17, RBM25, RBM27, RBM28, RBM43, RBM8A, RBP1, RCBTB2, RCL1, RDH13, RDH5, RECQL, RGL3, RGP1, RGS9, RHBDF1, RHOC, RHOF, RIOK1, RIOX1, RIOX2, RMI2, RNF138, RNF19B, RNF8, RNPC3, RORC, RPA2, RPAP3, RPE, RPF2, RPGRIP1L, RPRD1A, RRAS, RRN3, RRP15, RRS1, RSL1D1, RTL8A, RUVBL1, RWDD4, S100A14, S100A16, SACK1E, SACS, SBF1, SCFD2, SCLY, SCN5A, SCO1, SDAD1, SDF4, SEC23IP, SEC24C, SEH1L, SEMA3B, SEMA4B, SEMA4G, SERBP1, SERF2, SERINC2, SERINC5, SETD7, SFPQ, SFXN4, SGTB, SH2B3, SH3BGRL3, SH3BP1, SH3BP2, SH3GLB2, SHC1, SHPRH, SHQ1, SIL1, SIRT1, SIRT2, SIRT7, SKA3, SKIC3, SKIC8, SKP2, SLBP, SLC12A2, SLC16A5, SLC1A4, SLC25A12, SLC25A13, SLC25A23, SLC25A25, SLC28A2, SLC29A4, SLC2A1, SLC30A6, SLC35A2, SLC35B4, SLC39A1, SLC39A6, SLC39A7, SLC45A3, SLC67A1, SLC75A1, SLC7A1, SLC9A1, SLC9A3, SLF1, SLF2, SLTM, SMAD5, SMARCA5, SMARCC1, SMARCE1, SMC1A, SMC6, SMIM13, SMIM22, SMIM24, SMIM5, SMIM8, SMPDL3B, SMU1, SNRK, SNRPD1, SNRPD3, SNTA1, SOX13, SPATA20, SPDEF, SPINT1, SPINT2, SPPL2B, SREBF2, SRFBP1, SRSF1, SRSF2, SRSF8, SSB, SSH3, SSR4, ST14, ST3GAL4, ST6GALNAC6, STARD7, STEEP1, STK11IP, STK40, STN1, STRAP, STXBP2, SUN2, SVIP, SYNCRIP, SYNGR3, SYNM, TAF11, TAF15, TAF1A, TBC1D10A, TBCE, TCAF1, TCEA1, TCIRG1, TERF1, TESK1, TFAM, TFB2M, TFE3, TGS1, THAP5, THNSL1, THOC1, THOC7, TIA1, TICAM1, TIMM22, TIMM23, TIMM44, TIMM8A, TIPIN, TLDC2, TLK1, TM7SF2, TMA16, TMED4, TMED6, TMEM120A, TMEM123, TMEM125, TMEM164, TMEM176A, TMEM176B, TMEM184A, TMEM184B, TMEM187, TMEM192, TMEM214, TMEM218, TMEM234, TMEM237, TMEM256, TMEM267, TMEM54, TMEM64, TMEM86A, TMEM8B, TMEM94, TMPRSS4, TNFRSF14, TNIP2, TOB2, TOM1, TOM1L2, TOPBP1, TPP2, TPR, TRA2A, TRA2B, TRAF4, TRAF7, TREX2, TRIB3, TRIM33, TRIM44, TRIP10, TRMT10C, TRMT5, TRPM4, TRPM7, TRUB1, TSC22D2, TSC22D3, TSC22D4, TSEN15, TSLIG3B, TSN, TSPAN12, TSPAN9, TSR1, TTC27, TTC4, TTC8, TTI1, TTLL12, TUBD1, TUBG2, TUBGCP5, TWF2, TXLNG, TXNRD2, TYW1, U2SURP, UBALD2, UBAP1, UBE2D1, UBTF, UCHL5, UMPS, UNC5B, UPF2, URB2, USP13, USP28, USP37, UTP18, UTP20, UTP23, UTP4, UTP6, VAMP2, VAMP5, VASP, VAT1, VBP1, VEGFA, VEGFB, VILL, VIRMA, VPS33A, VPS35, VSIG2, VWA7, WASHC1, WASHC2A, WDR13, WDR3, WDR35, WDR4, WDR46, WDR5, WDR70, WDR74, WDR75, WDR76, WDR82, WDR89, WNK4, WNT4, WNT7A, WRN, WSB2, XPO1, XPO4, XPOT, XRCC3, XRCC5, XYLB, YIPF2, YLPM1, YPEL3, YTHDC1, YTHDC2, YY1AP1, ZBED1, ZBED5, ZBTB22, ZBTB33, ZBTB35, ZBTB39, ZBTB43, ZBTB44, ZBTB6, ZBTB7A, ZBTB7B, ZBTB9, ZC3H13, ZC3H14, ZCCHC4, ZDHHC17, ZDHHC3, ZER1, ZFAND2A, ZFP36L1, ZFP62, ZMYM4, ZNF124, ZNF146, ZNF181, ZNF213, ZNF260, ZNF280B, ZNF30, ZNF302, ZNF311, ZNF33B, ZNF37A, ZNF45, ZNF480, ZNF488, ZNF513, ZNF544, ZNF566, ZNF587B, ZNF589, ZNF638, ZNF644, ZNF687, ZNF689, ZNF695, ZNF718, ZNF737, ZNF761, ZNF770, ZNF780A, ZNF84, ZNG1A, ZNG1B, ZNHIT6, ZSWIM8, ZSWIM9, ZWILCH
Column: 41598_2020_80240_MOESM3_ESM.xlsx-Immature_Goblet_All-HGNC
Caption: deconvolution has been used to infer cell-type-specific expression quantitative trait loci from bulk RNA-seq data**2**  Supplementary Information

Genes (2388): A4GALT, AAAS, AAMDC, AARS2, AASDHPPT, AATF, ABCA10, ABCA7, ABCC3, ABCC4, ABCD4, ABCE1, ABCF1, ABCF2, ABCG1, ABHD10, ABHD12, ABHD3, ABHD4, ABI1, ABI2, ABL2, ABTB2, ACAA2, ACAD8, ACAD9, ACADM, ACADS, ACADVL, ACBD3, ACBD6, ACOT11, ACOT13, ACOT7, ACP5, ACTL6A, ACTN1, ACTR1B, ACY1, ADAM19, ADAM8, ADAP1, ADAR, ADAT3, ADCY1, ADCY3, ADCY6, ADIPOR2, ADIRF, ADM2, AFG3L2, AGK, AGPAT2, AGPAT5, AHCTF1, AHDC1, AHSA1, AIFM1, AIRIM, AJM1, AK1, AKAP17A, AKNA, AKR1C3, AKR7A2, AKR7L, ALDH1B1, ALDH2, ALDH4A1, ALDOC, ALG1, ALG10, ALG3, ALOX15B, ALOX5, ALS2CL, ALYREF, AMER1, AMIGO2, AMN, AMPD3, ANAPC1, ANAPC4, ANAPC5, ANAPC7, ANGEL1, ANGEL2, ANKEF1, ANKFY1, ANKRD22, ANKRD28, ANKRD40CL, ANKRD52, ANKRD9, ANKS6, ANO8, ANO9, ANP32A, ANXA1, ANXA7, AOAH, AP1S1, AP3M1, APEH, API5, APOO, AQP11, AQP12B, AQP7, AQR, ARF5, ARFGAP1, ARFGAP3, ARFGEF1, ARHGAP12, ARHGAP26, ARHGAP27, ARHGAP45, ARHGDIG, ARHGEF10L, ARHGEF16, ARHGEF18, ARHGEF2, ARHGEF26, ARID3A, ARL13B, ARL14, ARL4A, ARL6, ARL6IP5, ARLN, ARPC2, ARRDC1, ARRDC4, ARSA, ARSJ, ASAP2, ASF1B, ASH2L, ASPH, ASRGL1, ASXL1, ASXL2, ATAD2, ATAD3A, ATAD5, ATF4, ATG101, ATG16L1, ATIC, ATOSB, ATP1B1, ATP2B4, ATP5IF1, ATP5MC1, ATP6V0E2, ATP6V1C1, ATPSCKMT, ATR, AUNIP, AZGP1, B2M, B3GALT4, B3GALT9, B3GNT2, B3GNT5, BAG2, BAG5, BAIAP2L1, BAIAP2L2, BAIAP3, BARD1, BARX2, BAZ1B, BAZ2A, BBS10, BCAR1, BCCIP, BCL2L1, BCL2L14, BCL2L2, BCL3, BCL9L, BCLAF1, BCS1L, BDKRB1, BDKRB2, BEND3, BFSP1, BHLHE40, BHLHE41, BICD2, BKGD, BLCAP, BLM, BLMH, BLTP1, BLTP2, BLTP3A, BLVRB, BMS1, BNIP3L, BOD1L1, BOP1, BORCS6, BPNT1, BRAP, BRCA1, BRCA2, BRCC3, BRD3, BRD3OS, BRI3, BRIP1, BRIX1, BRMS1, BSCL2, BTAF1, BTN2A1, BYSL, BZW1, BZW2, C11orf58, C11orf86, C12orf43, C12orf75, C17orf67, C17orf75, C18orf54, C19orf33, C1QL1, C1orf210, C22orf39, C2CD3, C4BPB, C6orf141, C8orf58, C8orf82, C9orf78, CA12, CACNA1I, CACNA2D3, CACYBP, CAD, CALD1, CALM3, CALML4, CAMK2D, CAMK2G, CAMK2N1, CAPG, CAPN10, CAPN15, CAPN2, CAPN5, CAPN8, CAPRIN1, CAPS, CARS2, CASP2, CASP8AP2, CAT, CBFA2T2, CBFB, CBLC, CBX1, CBX4, CBX5, CBY1, CC2D1A, CCAR2, CCDC112, CCDC120, CCDC138, CCDC18, CCDC183, CCDC186, CCDC24, CCDC68, CCDC86, CCDC88B, CCL20, CCND1, CCNDBP1, CCNE2, CCNG2, CCR9, CCT2, CCT3, CCT5, CCT6A, CCT7, CCT8, CD59, CD82, CD9, CD99, CDA, CDADC1, CDC123, CDC16, CDC23, CDC25A, CDC42BPG, CDC42EP5, CDC45, CDC6, CDC7, CDCA5, CDCA7, CDCA7L, CDCA8, CDCP1, CDHR5, CDIN1, CDK18, CDK2, CDK4, CDK5RAP1, CDK5RAP2, CDK6, CDK8, CDR2L, CDX1, CEACAM1, CEBPG, CELF2, CELSR2, CENPF, CENPM, CENPO, CEP15, CEP162, CEP192, CEP295, CEP295NL, CEP41, CEP78, CEP83, CEP85, CES4A, CFAP97, CFTR, CGAS, CGN, CGNL1, CHAC1, CHAC2, CHAF1A, CHAF1B, CHAMP1, CHCHD4, CHD4, CHD7, CHD8, CHEK2, CHID1, CHKB, CHMP3, CHMP4B, CHMP5, CHORDC1, CHPF, CHST3, CHST6, CIB1, CIB2, CIP2A, CIST1, CKAP2L, CLASP2, CLCC1, CLCN2, CLCN6, CLDN15, CLDN2, CLIC1, CLIC3, CLIP2, CLIP4, CLK1, CLMN, CLN6, CLP1, CLPB, CLRN3, CLSPN, CLTB, CLUH, CLYBL, CMAS, CMBL, CMC1, CMSS1, CMTR2, CNDP2, CNNM4, CNOT10, CNP, CNTLN, CNTNAP2, CNTRL, COA7, COG2, COL17A1, COL5A3, COL6A1, COL7A1, COMMD8, COPB1, COPRS, COPS6, COPS8, COQ2, COQ8A, COX11, COX19, COX7A2, COXFA4L3, CPSF2, CPSF3, CPSF6, CPSF7, CRABP2, CRACD, CRAT, CRB3, CREG2, CRIP1, CRNKL1, CRYBG2, CRYL1, CRYZ, CRYZL1, CSE1L, CSF2, CST3, CSTB, CSTF2T, CSTF3, CTC1, CTCF, CTNNBIP1, CTNNBL1, CTPS1, CTR9, CTSD, CTSZ, CUL1, CWC27, CWF19L1, CXADR, CXXC1, CXXC5, CYB561, CYB5D2, CYB5R3, CYCS, CYP2C18, CYP2U1, CYP3A5, CYP4F12, CYP4F3, DAAM1, DAP3, DARS2, DBI, DBN1, DBR1, DCAF1, DCAF16, DCAF8, DCLRE1B, DCPS, DCTN2, DCTPP1, DDA1, DDAH2, DDB1, DDIAS, DDIT3, DDR1, DDT, DDX1, DDX10, DDX18, DDX19A, DDX20, DDX21, DDX24, DDX27, DDX31, DDX39B, DDX42, DDX46, DDX51, DDX52, DDX56, DENND1A, DENND3, DENR, DFFA, DGAT1, DGKA, DGKD, DGKQ, DGLUCY, DHFR, DHFR2, DHODH, DHX29, DHX30, DHX33, DHX34, DHX35, DHX36, DHX37, DHX57, DHX9, DIAPH3, DIMT1, DIP2B, DIS3L2, DISP2, DKC1, DKK4, DLAT, DNA2, DNAAF10, DNAAF5, DNAI4, DNAJA3, DNAJC10, DNAJC11, DNAJC22, DNAJC5, DNAJC8, DNAJC9, DNASE1, DNM2, DNMT1, DNTTIP2, DOHH, DOK4, DONSON, DOT1L, DPAGT1, DPH2, DPM2, DPM3, DPP8, DPYSL2, DQX1, DRAM2, DROSHA, DSC3, DSCC1, DSN1, DTD2, DTL, DTWD1, DUS3L, DUSP1, DUSP8, DUT, DVL1, DYNC2I1, DYNLL2, E2F1, E2F4, E4F1, EBAG9, EBNA1BP2, ECE1, ECHDC2, EDN2, EEF1E1, EFCAB7, EFEMP2, EFHD2, EFNA2, EFNB1, EFTUD2, EGFL7, EHBP1L1, EHMT2, EI24, EIF1AX, EIF2AK2, EIF2B1, EIF2B3, EIF2B4, EIF2S1, EIF3A, EIF3B, EIF4A2, EIF4G1, EIF5A, EIF5B, ELAC1, ELAC2, ELAVL1, ELF4, ELK3, ELL2, ELMO3, ELP1, ELP2, ELP3, ENAH, ENC1, ENOX2, ENTPD2, ENTPD8, ENY2, EOLA1, EP400, EPAS1, EPCAM, EPHA4, EPHB2, EPM2A, EPN1, EPN2, EPS8L1, EPS8L2, ERAL1, ERCC5, ERCC6L, ERG28, ERI3, ERLN, ERMAP, ERRFI1, ESCO2, ESF1, ESPN, ESYT1, ESYT2, ETF1, ETFA, ETHE1, ETS1, EVX1, EWSR1, EXD3, EXO1, EXOSC2, EXOSC8, EXOSC9, FABP5, FADS2, FADS6, FAF1, FAM107B, FAM110C, FAM111B, FAM114A1, FAM177B, FAM193B, FAM216A, FAM217B, FAM219B, FAM25A, FAM32A, FAM3A, FAM3B, FAM3D, FAM81A, FAM89A, FANCA, FANCB, FANCC, FANCD2, FANCG, FANCI, FANK1, FAR1, FARSA, FARSB, FASTKD2, FASTKD4, FBRS, FBXL4, FBXO2, FBXO21, FBXO30, FBXW5, FBXW9, FCGRT, FCHSD1, FDFT1, FDPS, FEM1A, FEN1, FGF11, FGFR2, FGFR3, FGL2, FHL2, FIBCD1, FIGNL1, FIP1L1, FKBP2, FKBP4, FKBP5, FKBP8, FKTN, FLAD1, FLNB, FLOT1, FLOT2, FMO5, FOSL1, FOXA2, FOXO1, FOXO3, FOXRED2, FRMD1, FRMD4B, FTH1, FTO, FTSJ3, FUBP1, FUCA1, FUOM, FUS, FUT9, FXYD3, FYN, FZD3, FZD6, G0S2, G3BP1, G6PC3, GAA, GAB1, GADD45A, GAL3ST1, GALE, GALNS, GALNT1, GAR1, GART, GATAD1, GBP3, GCA, GCFC2, GCHFR, GCN1, GCOM1, GCSH, GDE1, GDF11, GDPD2, GDPD3, GEM, GEMIN4, GEMIN5, GEN1, GFER, GFM1, GGA2, GGNBP2, GGT7, GIGYF2, GINS1, GINS2, GINS3, GINS4, GIPC1, GIPR, GJB3, GJB4, GLRX, GLUD1, GLUL, GMNN, GMPS, GNA13, GNAS, GNB1, GNB2, GNE, GNG5, GNL3, GNL3L, GNPDA1, GNPDA2, GNPNAT1, GOLGA6L9, GOLGA7B, GOLT1A, GOT2, GPA33, GPAM, GPATCH2, GPATCH4, GPBP1, GPR108, GPR35, GPRIN2, GPRIN3, GPT, GPX3, GRAMD4, GREM1, GRK2, GRK5, GRTP1, GRWD1, GSDMD, GSN, GSPT1, GTF2E2, GTF2H3, GTF3C1, GTF3C4, GTPBP2, GUCA2A, GUCD1, GUK1, GYS1, GZF1, H2AC6, H2AJ, H2BC4, H2BC8, H3C6, HACD3, HAT1, HAUS2, HAUS6, HAUS7, HBEGF, HCFC1R1, HCN3, HDAC11, HEATR1, HEATR3, HEBP1, HEBP2, HECTD4, HELLS, HEMK2, HERC1, HERC2, HERC4, HERPUD1, HEXB, HGH1, HIF1AN, HILPDA, HIP1, HIRA, HIVEP3, HK2, HLA-C, HLA-G, HLTF, HMG20B, HMGB1, HMGB3, HMGCR, HMGCS1, HMGN2, HMOX1, HNRNPA1L2, HNRNPA3, HNRNPAB, HNRNPF, HNRNPH1, HNRNPK, HNRNPM, HNRNPR, HNRNPU, HOMER1, HOOK2, HPCAL1, HPF1, HPRT1, HS6ST2, HSD17B10, HSD17B7, HSP90AA1, HSP90AB1, HSPA4, HSPA4L, HSPA8, HSPA9, HSPD1, HSPE1, HSPG2, HSPH1, IARS1, ICE1, ID1, IDE, IDH2, IDI1, IFFO2, IFI16, IFI27L2, IFITM3, IFNGR2, IFNLR1, IFRD1, IFRD2, IFT172, IFT22, IFT38, IFT54, IFT56, IFT74, IGBP1, IGFBP2, IGFBP3, IGFBP4, IGSF3, IGSF8, IGSF9, IL10RB, IL18BP, IL1R2, IL22RA1, ILF3, IMMT, IMPACT, ING3, ING5, INKA2, INO80, INO80C, INPP5A, INSC, INSIG1, INSIG2, INTS13, INTS14, INTS2, INTS7, IPO11, IPO4, IPO5, IPO7, IPO9, IRAK1BP1, IRAK2, IRF7, ITCH, ITGA3, ITGA5, ITGB1, ITGB1BP1, ITGB4, ITM2C, ITPA, ITPKC, ITPR3, ITPRID2, IVD, IZUMO4, JADE2, JMY, JPH1, JPT2, JUNB, JUND, KANK2, KANK3, KANSL1, KANSL3, KARS1, KAT6A, KAT7, KATNB1, KCMF1, KCNE3, KCNG1, KCNH2, KCNK1, KCNK5, KCNK6, KCP, KCTD18, KCTD5, KDM1A, KDM4B, KDM7A, KDSR, KHDC1, KHDRBS3, KHSRP, KIAA0825, KIAA1143, KIAA1191, KIAA1549L, KIAA1586, KIAA2013, KICS2, KIF11, KIF12, KIF15, KIF24, KIF3A, KIFAP3, KIFC2, KISS1, KITLG, KLC4, KLF10, KLF2, KLF6, KLF7, KLF9, KLHL17, KLHL21, KLK1, KLK11, KLK13, KMT5C, KNL1, KNOP1, KNTC1, KPNB1, KRT13, KRT15, KRT6B, KSR1, L1CAM, L3MBTL2, LAMA1, LAMB3, LAMTOR5, LANCL1, LANCL3, LAP3, LAPTM4B, LARP1, LARS1, LARS2, LAS1L, LCLAT1, LDHD, LDLR, LDLRAD3, LEAP2, LEMD1, LENG8, LGALS1, LGALS3, LGR5, LIMK1, LIN52, LLGL2, LMAN2, LMBRD1, LMNB1, LMNB2, LMNTD2, LMTK1, LMTK3, LOXL4, LPCAT1, LPCAT4, LPIN1, LPIN3, LRCH4, LRP1, LRP4, LRP5, LRPPRC, LRRC20, LRRC58, LRRC75A, LRRC75B, LRRC8A, LRRN1, LRWD1, LSAMP, LSG1, LSM6, LSMEM1, LSS, LTBP3, LTBP4, LTV1, LY6D, LY6E, LYAR, LYRM7, LYSMD3, LYST, M6PR, MACROH2A2, MAD1L1, MAFF, MAFK, MAGOHB, MAK16, MAL2, MAMDC4, MAN2B1, MAN2C1, MAP2, MAP2K2, MAP3K4, MAP3K8, MAPK3, MAPK6, MAPK8IP3, MAPKAPK3, MAPRE1, MAPRE3, MARS1, MARS2, MBD5, MBLAC2, MBOAT2, MBTPS1, MCCC2, MCFD2, MCM10, MCM2, MCM3, MCM4, MCM5, MCM6, MCM7, MCM8, MCMBP, MCOLN2, MCU, MDC1, MDN1, ME2, MEA1, MEAF6, MEAK7, MECOM, MED22, MED24, MEF2D, METTL1, METTL13, METTL16, METTL2A, METTL2B, METTL8, MEX3A, MFGE8, MFHAS1, MFNG, MFSD1, MFSD2B, MGA, MGLL, MGME1, MGST3, MIA3, MIDEAS, MIGA2, MIMS2, MINDY1, MINDY2, MINK1, MIPEP, MISP, MKI67, MKNK2, MLH3, MLX, MLXIPL, MMAB, MMP24OS, MMP28, MMP7, MMS22L, MNMIP1, MNS1, MOB1B, MOGAT3, MPV17, MPV17L, MRE11, MRM1, MRM2, MRM3, MROH7, MRPL15, MRPL16, MRPL19, MRPL2, MRPL24, MRPL3, MRPL47, MRPS12, MRPS16, MRPS17, MRPS2, MRPS23, MRPS6, MRPS7, MRPS9, MRS2, MRTO4, MSANTD4, MSANTD7, MSH2, MSH6, MSLN, MSMO1, MSS51, MST1, MT2A, MTAP, MTARC1, MTBP, MTCH1, MTCH2, MTCL1, MTHFD1, MTHFD1L, MTNAP1, MTOR, MTR, MUC17, MVD, MXD1, MXI1, MYADM, MYBBP1A, MYBL1, MYBL2, MYCBP2, MYDGF, MYEF2, MYEOV, MYH10, MYL12B, MYL6, MYLK, MYO15B, MYO19, MYO1A, MYZAP, NAA15, NAA50, NAB1, NAE1, NAF1, NAGS, NARS1, NASP, NAT10, NBPF9, NCAPD3, NCAPG2, NCBP1, NCK1, NCOR2, NCR3LG1, NCS1, NDC1, NDNF, NDRG1, NDST1, NDUFA9, NDUFAF2, NDUFAF6, NEIL1, NEK1, NEK4, NEK6, NELL2, NEMP1, NEURL3, NEXN, NFATC3, NFATC4, NFIA, NFIC, NFKBIA, NFKBIZ, NGEF, NHERF1, NHERF4, NHP2, NHSL3, NIBAN2, NIP7, NKD2, NLN, NLRX1, NME1, NME7, NMRK1, NOC2L, NOC3L, NOC4L, NOL10, NOL11, NOL3, NOL6, NOL8, NOLC1, NOM1, NOP14, NOP16, NOP2, NOP56, NOP58, NOP9, NOXA1, NPAT, NPIPB5, NR2C2AP, NR2F6, NRGN, NSD1, NSD2, NSDHL, NSL1, NSMAF, NSUN2, NT5DC2, NT5E, NTAN1, NTMT1, NTRK2, NUBPL, NUCLEOLIN, NUDC, NUDT1, NUDT14, NUDT21, NUDT3, NUDT5, NUFIP1, NUP107, NUP133, NUP153, NUP155, NUP160, NUP188, NUP205, NUP210, NUP214, NUP42, NUP43, NUP54, NUP62CL, NUP85, NUP88, NUP93, NUP98, OAF, OAS1, ODC1, OGFOD1, OGFR, OGG1, OIP5, OPN3, OPTN, ORAI3, ORC5, OSBP2, OSBPL2, OSBPL7, OSTC, OSTF1, OTOP3, OVOL1, OXCT1, P2RY2, P3H2, P4HA1, P4HA2, PA2G4, PABPC4, PADI1, PAICS, PAK1IP1, PAK4, PALD1, PAM, PANK2, PAPOLG, PAQR3, PAQR5, PARD3, PARD6A, PARG, PARN, PARP1, PAX8, PAXBP1, PC, PCBD1, PCBP3, PCED1B, PCGF6, PCID2, PCNA, PCNX1, PCNX2, PCP4L1, PCSK4, PCSK9, PCYOX1L, PDAP1, PDCD11, PDCD2L, PDE4C, PDGFB, PDHA1, PDIA2, PDK1, PDLIM4, PDPR, PDRG1, PDS5B, PDXP, PDZK1, PEAR1, PEDS1, PELP1, PERP, PES1, PEX1, PEX5, PFAS, PFDN6, PFKL, PFKM, PGAM5, PGK1, PGM1, PGM2, PGPEP1, PHB1, PHF20, PHF8, PHGR1, PHPT1, PHTF1, PHYH, PHYKPL, PICALM, PIGM, PIGU, PIGW, PIK3C2B, PIK3R4, PIM1, PIM3, PINK1, PINX1, PIP4P1, PITPNC1, PITPNM1, PITPNM3, PITX1, PKIB, PKP3, PLA2G6, PLA2R1, PLAC8, PLAT, PLCB3, PLCD3, PLCXD1, PLEC, PLEK2, PLEKHA7, PLEKHG2, PLEKHG3, PLEKHG6, PLEKHH1, PLEKHH3, PLEKHN1, PLK4, PLLP, PLOD1, PLP2, PLPP1, PLPP3, PLRG1, PLS1, PLXNA3, PM20D2, PMM1, PMP22, PMPCA, PMS1, PNCK, PNKD, PNMA1, PNO1, PNPLA8, PNPO, PNPT1, PNRC1, PODXL, POFUT1, POFUT2, POGK, POGLUT1, POLA1, POLA2, POLD2, POLD3, POLD4, POLDIP2, POLE, POLE3, POLQ, POLR1A, POLR1B, POLR1C, POLR1F, POLR1G, POLR2B, POLR2D, POLR2G, POLR3A, POLR3B, POLR3C, POLR3E, POLR3F, POLR3H, POLR3K, POM121C, POP1, PPARA, PPARD, PPARG, PPAT, PPIL1, PPM1G, PPP1R13L, PPP1R14D, PPP1R15B, PPP1R16A, PPP1R8, PPP2CB, PPP3CC, PPRC1, PPT1, PPWD1, PRAP1, PRDX5, PRDX6, PRKAB2, PRKAG2, PRKAR1B, PRKCA, PRKCD, PRKCZ, PRKDC, PRMT2, PRMT3, PRMT5, PRMT6, PRMT7, PRORP, PROS1, PRPF19, PRPF31, PRPF4, PRPF6, PRPF8, PRPS1, PRR13, PRR15L, PRRG2, PRSS12, PRSS3, PRSS8, PRXL2A, PSAPL1, PSD3, PSD4, PSIP1, PSMA5, PSMB2, PSMC3, PSMC3IP, PSMC5, PSMD2, PSME3, PSME4, PSMF1, PSMG1, PSORS1C1, PSPC1, PTCD1, PTGES3, PTGFRN, PTK6, PTOV1, PTPN3, PTPRF, PTPRG, PTTG1IP, PUF60, PUM1, PUM3, PUS1, PUS7, PUS7L, PXK, PXN, PYCARD, PYCR2, PYCR3, QNG1, QPRT, QSER1, QSOX1, QSOX2, QTRT2, R3HCC1, R3HDM1, RAB23, RAB24, RAB29, RAB36, RAB37, RAB3B, RAB43, RAB4B, RAB6B, RAB9A, RABAC1, RABL3, RAC2, RAD18, RAD51, RAD54L2, RAD9A, RAE1, RALB, RALGDS, RAN, RANBP1, RANBP2, RAPGEFL1, RASA4, RASAL1, RASGEF1B, RASSF4, RASSF7, RAVER1, RB1, RBBP4, RBBP5, RBBP7, RBBP8, RBBP8NL, RBCK1, RBFA, RBKS, RBL1, RBM12, RBM19, RBM25, RBM26, RBM27, RBM28, RBM8A, RBSN, RCBTB1, RCC2, RECQL, REG4, REN, RESF1, REV3L, REXO4, RFC1, RFC2, RFC3, RFC4, RFC5, RFNG, RFT1, RFWD3, RGL3, RGP1, RGS11, RGS2, RGS9, RHBDF1, RHOB, RHOC, RHOD, RHOF, RIF1, RIMKLB, RIMS3, RIOK3, RIOX1, RIOX2, RIPK4, RMI2, RNASE1, RNASE4, RNASEH1, RNASEH2A, RNASEH2B, RNF115, RNF144B, RNF181, RNF186, RNF19B, RNF20, RNF208, RNF7, RNPS1, RORC, RPA1, RPA2, RPAP3, RPE, RPF2, RPGRIP1L, RPIA, RPL7L1, RPP30, RPP40, RPRD1B, RPRD2, RRAS, RRM1, RRN3, RRP12, RRP15, RRP1B, RRP7A, RRP9, RRS1, RTL6, RTN2, RTN4IP1, RTN4R, RUVBL1, RUVBL2, RYBP, S100A10, S100A14, S100A16, S100A4, S100A6, SACK1E, SACS, SAE1, SAFB, SAMD13, SAMHD1, SART1, SART3, SAT1, SAXO6, SBNO2, SC5D, SCD, SCEL, SCFD2, SCLY, SCN5A, SCO1, SCPEP1, SDAD1, SDC3, SDCBP2, SDF4, SDHAF3, SEC13, SEC14L2, SEC23IP, SEH1L, SELENOK, SELENOM, SELENOS, SEMA3B, SEMA3C, SEMA4B, SEMA4G, SEPSECS, SERBP1, SERINC1, SERINC2, SERPINB1, SERPINB6, SERPINB9, SERTAD3, SET, SETD7, SF1, SF3A1, SF3A3, SF3B3, SFMBT1, SFMBT2, SFPQ, SFXN3, SFXN4, SGTB, SH2D3A, SH3BP2, SH3GL1, SH3PXD2A, SH3TC1, SHB, SHC1, SHMT1, SHPRH, SHTN1, SIAE, SIAH2, SIGMAR1, SIPA1L1, SIRAL2, SIRT1, SIRT2, SIRT6, SIRT7, SKA1, SKA3, SKIC3, SKIC8, SKP2, SLBP, SLC12A2, SLC16A10, SLC16A3, SLC17A4, SLC18B1, SLC1A4, SLC25A1, SLC25A12, SLC25A19, SLC25A23, SLC25A25, SLC25A43, SLC26A6, SLC2A1, SLC30A6, SLC35A3, SLC35E4, SLC36A4, SLC38A7, SLC39A4, SLC39A5, SLC39A6, SLC39A8, SLC41A1, SLC43A2, SLC44A1, SLC44A5, SLC45A3, SLC46A1, SLC4A7, SLC50A1, SLC51A, SLC5A6, SLC67A1, SLC6A8, SLC75A1, SLC7A1, SLC7A2, SLC9A1, SLC9A2, SLCO2B1, SLF2, SLFN13, SLMAP, SLPI, SMAD6, SMARCA5, SMARCAD1, SMARCC1, SMARCE1, SMC1A, SMC3, SMC4, SMIM10L2A, SMIM22, SMIM24, SMIM5, SMIM8, SMO, SMOC1, SMOX, SMPD3, SMU1, SNAPC3, SNAPC5, SNCG, SNF8, SNRK, SNRNP200, SNRNP40, SNRPB, SNRPC, SNRPD1, SNX3, SNX33, SNX9, SORL1, SOWAHA, SOX13, SOX7, SP4, SP6, SPAG4, SPAG7, SPATA20, SPC25, SPDL1, SPG21, SPINT2, SPIRE2, SPNS1, SPPL2B, SPRTN, SPTLC3, SQLE, SRD5A3, SREBF1, SREBF2, SRFBP1, SRM, SRMS, SRPRB, SRSF1, SRSF2, SRSF3, SRSF6, SRSF7, SSB, SSH3, SSPN, SSR2, SSRP1, SSUH2, ST14, ST3GAL4, ST6GAL1, ST6GALNAC6, ST8SIA6, STARD10, STARD3NL, STARD4, STARD7, STEAP3, STIP1, STK11IP, STK33, STMN1, STN1, STOM, STOML2, STPG1, STRAP, STX10, STXBP2, STYK1, SULT1A1, SULT2B1, SUN1, SUN2, SUPT16H, SUPT6H, SUPV3L1, SURF6, SUV39H2, SVIP, SYNCRIP, SYNE1, SYNGR3, SYT17, SYT7, SYT8, SYTL5, TACC1, TAF1, TAF15, TAF1A, TAF3, TAF9B, TAP2, TARS2, TASOR2, TBC1D10A, TBC1D16, TBC1D22A, TBC1D31, TBC1D8, TBCD, TBCE, TCERG1, TCF19, TCHP, TCIRG1, TCN1, TCOF1, TCP1, TDG, TEAD2, TECPR1, TEF, TELO2, TERF2, TESK1, TEX10, TEX2, TEX261, TEX30, TFAM, TFB2M, TFDP1, TFF1, TFF2, TFF3, TFG, TFIP11, TGFA, TGFBR3, TGFBRAP1, TGS1, THADA, THBS2, THBS3, THNSL1, THOC1, THOC7, THRAP3, THSD8, TIAM1, TIMCC, TIMELESS, TIMM21, TIMM22, TIMM23, TIMM50, TIMM8A, TIMMDC1, TINAGL1, TIPARP, TIPIN, TJAP1, TJP3, TK1, TLDC2, TLE5, TMBIM1, TMC4, TMC7, TMED6, TMED8, TMEM109, TMEM120A, TMEM125, TMEM131L, TMEM132A, TMEM134, TMEM135, TMEM138, TMEM139, TMEM147, TMEM161A, TMEM176A, TMEM176B, TMEM177, TMEM184A, TMEM192, TMEM198, TMEM209, TMEM218, TMEM219, TMEM231, TMEM234, TMEM237, TMEM256, TMEM259, TMEM265, TMEM267, TMEM268, TMEM35B, TMEM54, TMEM59, TMEM61, TMEM63B, TMEM67, TMEM74B, TMEM82, TMEM91, TMEM94, TMPO, TMPPE, TMPRSS4, TMSB10, TMUB2, TMX2, TMX3, TNF, TNFRSF10D, TNFRSF14, TNFSF9, TNIP1, TNIP2, TNK2, TNS2, TOMM34, TOMM40, TOMM5, TOP2B, TOP3A, TOPBP1, TOR1AIP1, TOX4, TP53, TP53I3, TPCN1, TPP2, TPPP, TRA2B, TRADD, TRAF4, TRAK1, TRAPPC14, TRAPPC5, TRAPPC6B, TREX2, TRIB3, TRIM10, TRIM15, TRIM24, TRIM28, TRIM29, TRIM32, TRIM40, TRIM44, TRIO, TRIP10, TRIT1, TRMO, TRMT10C, TRMT5, TRNT1, TRPM7, TRPT1, TRPV3, TRUB1, TSC22D1, TSC22D2, TSC22D3, TSC22D4, TSEN15, TSEN2, TSFM, TSG101, TSLIG3A, TSLIG3B, TSN, TSPAN3, TSPAN8, TSPO, TSPYL1, TSPYL2, TSR1, TSR2, TSTD1, TTC1, TTC4, TTC9, TTF2, TTI1, TTL, TTLL12, TTLL6, TUBA1A, TUBA1B, TUBA1C, TUBB, TUBD1, TUBG2, TUBGCP3, TUBGCP4, TUBGCP5, TWNK, TXLNA, TXNDC17, TXNIP, TXNRD2, TYMS, U2SURP, UBAC2, UBAP1, UBAP2, UBAP2L, UBASH3B, UBC, UBE2D4, UBE2H, UBE2L6, UBIAD1, UBL7, UBR7, UBTF, UBXN6, UCHL5, UCK2, UCP2, UHRF1, UMPS, UNC13D, UNC5B, UNG, UPP1, URB1, URB2, UROS, USB1, USF1, USH1G, USP1, USP13, USP14, USP37, USP5, UTP20, UTP25, UTP3, UTP4, UTP6, VAC14, VAMP2, VAMP5, VAMP8, VAPA, VARS1, VASP, VEGFA, VEZT, VIL1, VILL, VIRMA, VMP1, VPS28, VPS33A, VRK1, VSIG2, VWA7, WASHC5, WASL, WBP11, WDCP, WDHD1, WDR13, WDR19, WDR3, WDR35, WDR36, WDR4, WDR41, WDR43, WDR45, WDR45B, WDR46, WDR5, WDR7, WDR70, WDR74, WDR75, WDR76, WDR77, WDR81, WDR82, WNT2B, WNT7A, WRAP53, WRN, WSB2, XPNPEP3, XPO1, XPO4, XPO5, XPO6, XPO7, XPOT, XRCC1, XRCC2, XRCC3, XRCC5, XRCC6, XRN2, XYLB, YBX3, YIPF2, YLPM1, YPEL2, YPEL3, YPEL5, YTHDF1, YTHDF2, YY1AP1, ZBED3, ZBTB17, ZBTB22, ZBTB33, ZBTB34, ZBTB35, ZBTB39, ZBTB43, ZBTB44, ZBTB49, ZBTB5, ZBTB7A, ZBTB7B, ZBTB9, ZC3H13, ZC3H14, ZC3H18, ZC3H7B, ZDHHC13, ZDHHC23, ZFAND2A, ZFAND3, ZFP36, ZFP36L1, ZGRF1, ZKSCAN8, ZMPSTE24, ZMYM4, ZMYND11, ZNF124, ZNF142, ZNF146, ZNF160, ZNF17, ZNF181, ZNF185, ZNF19, ZNF202, ZNF226, ZNF275, ZNF280C, ZNF331, ZNF343, ZNF354C, ZNF358, ZNF37A, ZNF444, ZNF48, ZNF487, ZNF488, ZNF525, ZNF528, ZNF544, ZNF566, ZNF576, ZNF587B, ZNF595, ZNF629, ZNF664, ZNF700, ZNF737, ZNF74, ZNF740, ZNF761, ZNF77, ZNF770, ZNF821, ZNF823, ZNG1A, ZNG1B, ZNHIT1, ZNHIT6, ZSWIM1, ZSWIM8, ZSWIM9, ZW10, ZWILCH, ZWINT
Column: 41598_2020_80240_MOESM3_ESM.xlsx-TA_all-Ensembl_ID
Caption: deconvolution has been used to infer cell-type-specific expression quantitative trait loci from bulk RNA-seq data**2**  Supplementary Information

Paper: PMC7801615 (part 2 of 3)
